Paper: PMC11229497
Source: Rummagene, which extracts columns of genes from supplementary tables. Genes are given as human symbols even where the study used another organism, and not in the table's order.

Column: 13028_2024_752_MOESM5_ESM.xlsx-AdditionalFile5-Unnamed_3
Genes (42): PTPRN, ACSL3, CHPF, DNPEP, MRPL44, SPEG, STK16, NYAP2, SLC23A3, FAM124B, ASIC4, CUL3, INHA, ABCB6, SERPINE2, OBSL1, TMEM198, STK11IP, RESP18, KCNE4, WDFY1, ATG9A, DES, AP1S3, RETREG2, ZFAND2B, SCG2, GMPPA, EPHA4, SGPP2, FARSB, MOGAT1, CCDC195, SPEGNB, TUBA4A, GLB1L, DNAJB2, DOCK10, PAX3, ANKZF1, SLC4A3, CNPPD1
